Paper: PMC12629023
Source: Rummagene, which extracts columns of genes from supplementary tables. Genes are given as human symbols even where the study used another organism, and not in the table's order.

Column: 12920_2025_2233_MOESM1_ESM.xlsx-Table_S1-Unnamed_2
Genes (489): ABCG1 ACACA ACAD10 ACKR4 ACSL4 ACSS2 ADAM15 ADCY3 ADGRG6 ADPRHL1 AFF1 AFF3 AGBL5 AGO3 AHI1 ALS2CL AMY2B ANGEL2 ANK3 ANKHD1-EIF4EBP3 ANKMY1 ANKRD11 ANKRD29 ANXA2 APLF APTX ARHGAP10 ARHGAP24 ARHGAP27 ARHGEF10 ARHGEF11 ARHGEF6 ARID1B ARL13B ARVCF ASAP2 ASPG ASPM ASXL1 ATF7IP ATG10 ATOSA ATP2B2 ATP5MF-PTCD1 ATXN1 AURKAIP1 BANP BCHE BCLAF1 BIVM BLTP1 BRD4 C1orf21 C22orf39 C3orf85 C4BPB CAD CALD1 CAMK2D CARD8 CARF CBY1 CCDC158 CCHCR1 CD4 CD72 CDH23 CDHR5 CDK19 CDKN2AIP CENATAC CEP44 CEP68 CEPT1 CFDP1 CHD7 CHEK2 CHERP CHID1 CHLSN CHRNB1 CLEC4M CLIP1 CMBL CNEP1R1 CNOT2 CNOT6L CNTFR CNTRL COBL COL4A4 COL6A3 CREM CRPPA CRYZL1 CTNNB1 CTNS CYP2D7 CYP3A5 DAB1 DAB2IP DACT1 DCAF11 DCAKD DCBLD1 DCUN1D3 DCUN1D4 DDR1 DDX54 DENND4C DENND5B DHRS12 DISP1 DMPK DMXL2 DNAI4 DRC8 DRG2 DST DUSP16 DYRK2 ECSCR EEF1AKMT1 EGFLAM EIF1AD EIF4G3 EIPR1 ELMO3 ELOVL6 ENTPD4 EPB41L2 ERG ESPN ETV7 EXD3 FAHD1 FAM168B FANCC FBP1 FBXL12 FCF1 FGFR2 FGGY FKBP5 FKRP FKTN FLRT3 FNBP1 FOXJ3 FRA10AC1 FYB1 GEMIN4 GET1-SH3BGR GFRA1 GGACT GK GLIS3 GLT8D1 GPHRB GRAP GSN GTPBP8 H6PD HDAC7 HDDC2 HEATR1 HELQ HENMT1 HMCN1 HNF4G HNRNPA1 HNRNPAB HNRNPH1 HPS5 HYAL3 HYCC1 IDO2 IL10RA IL18BP IL32 IL4R ILF3 IRF7 ITGAL JADE2 JAZF1 JUP KALRN KANSL2 KAT5 KATNAL1 KCNAB2 KDM2B KICS2 KIFC3 KLHL3 KRABD1 KYAT3 LARP4B LAT2 LENG8 LGSN LIMS2 LLGL2 LNX1 LRRC20 LRRC24 LRRC27 LRRC28 LRRC61 MACF1 MACROH2A2 MAGI1 MAGI2 MAP2K6 MAP3K7 MAPRE2 MARK2 MAST3 MBNL3 MBOAT1 MDM2 MECP2 MED13L MEF2A METTL18 METTL25B METTL6 MFAP3 MFAP4 MGAT5 MICU3 MID1 MIDEAS MINDY1 MLH3 MLIP MLLT3 MOSMO MRPL23 MRPL55 MRPS12 MSI2 MSR1 MTHFD2 MTMR3 MTMR4 MVB12A MXRA7 MXRA8 MYH14 MYO15B MYO9B NAPB NAV2 NAXD NBEAL1 NBPF9 NCALD NCOA1 NCOA7 NDRG2 NECTIN1 NEDD4 NEIL2 NF1 NFAT5 NFIX NHSL3 NLRC4 NPRL3 NR5A2 NRN1 NT5C2 NUDT13 NUP214 OXR1 P2RY2 PACRGL PARG PARP8 PCGF3 PDCD10 PECR PEX6 PGAM2 PHKB PIAS2 PIGBOS1 PILRB PITPNM2 PLA2G6 PLCG1 PLEKHM3 PLPPR1 PM20D2 POC1A POC1B POLE2 POLK POLR1H POM121 POMZP3 PPIP5K1 PPIP5K2 PPP1R12B PPP1R1C PPP3CA PPP3R1 PRDM1 PRDX1 PREPL PRSS36 PTK2 PTPN3 PTPN6 RABGAP1L RAD1 RAD17 RAI14 RAPH1 REV3L REXO1 RGL2 RGS12 RGS3 RNASEH2B RNF135 RNF167 RNF38 RTEL1 SAMD11 SAMD4A SBF1 SEC16A SEMA3F SEMA6D SEPTIN4 SERPINA1 SESN1 SETBP1 SETDB1 SFMBT2 SH3D19 SHOC2 SHROOM1 SHROOM3 SIN3A SIPA1L1 SKI SLC24A1 SLC25A12 SLC25A40 SLC29A1 SLC38A11 SLC3A2 SLC45A3 SLC5A6 SLC6A16 SLC7A2 SLC7A5 SLC7A9 SLITRK3 SMC2 SMG1 SMG7 SNRPA1 SNX21 SORBS2 SORCS2 SOX5 SPAG16 SPATA6L SRGAP3 SRPK2 SSH2 ST3GAL6 ST6GALNAC6 STAMBP STK36 SUCLA2 SUPT20H SUSD4 SYNPO SYTL2 SZRD1 TAF1 TAFA5 TASOR TASP1 TBC1D1 TBC1D12 TBC1D2 TBC1D9 TBL1Y TBPL1 TBX15 TCEAL3 TCF7L2 TCFL5 TCP11L1 TEAD1 TEDC1 TEF TFDP1 TGFB1I1 TGFBR3L THADA THOP1 TMC8 TMED6 TMEM150B TMEM150C TMEM164 TMEM176A TMEM229B TMEM63B TMEM80 TMEM9 TMTC4 TNFAIP2 TNKS TNRC6A TNS3 TNXB TOP1MT TPM1 TPM4 TPRG1 TRIM66 TRMU TRPS1 TSC22D3 TTBK2 TTC17 TTC23 TTC28 TTR TUBGCP4 TUSC3 TYMS UBE2Q2 UBE3B UBTF UBXN10 UBXN2A UGT1A4 UPF3A UTY VEGFA WDPCP WDR13 WDR31 WDR44 WSB1 XRCC5 XRRA1 ZBTB38 ZBTB7A ZBTB8A ZCCHC10 ZCCHC9 ZDHHC20 ZER1 ZHX3 ZKSCAN1 ZNF100 ZNF101 ZNF160 ZNF185 ZNF202 ZNF331 ZNF347 ZNF426 ZNF444 ZNF490 ZNF532 ZNF555 ZNF559-ZNF177 ZNF565 ZNF584 ZNF585A ZNF587B ZNF594 ZNF605 ZNF620 ZNF680 ZNF784 ZNF92

Column: 12920_2025_2233_MOESM1_ESM.xlsx-Table_S3-Table_S3_Co-disturbed_network_of_RBPs_and_RAS
Genes (11): CELF2 CELF5 CPEB1 ESRP1 IGF2BP2 MATR3 MSI1 PCBP1 RALYL U2AF1 VIM
